Source: Rummagene, which extracts columns of genes from supplementary tables. Genes are given as human symbols even where the study used another organism, and not in the table's order.

Genes (24): HPX, SAA2, SERPINC1, APOC3, CLEC3B, TF, CP, HP, A2M, LRG1, GSN, SERPINA1, CRP, C3, F2, C4A, AGT, PLG, APOL1, TTR, CLU, SAA1, C4BPA, HPR
Column: pone.0051748.pdf-0-Unnamed_5

Paper: PMC3526638
